Gene lists read by software from the paper's tables and supplementary files (Rummagene). Names were converted to human gene symbols, whatever the organism studied; row order is not kept.

Genes (13): ACTB, AXIN2, FUT3, GAPDH, MMP26, MMP7, SPRR2A, ST3GAL2, TCF4, TMEM158, WNT5A, YWHAZ, ZEB1
Column: FSB2-39-e70578-s008.docx-0-Gene

Genes (49): ACP3, ALOX12, APBA1, APOBEC3A, AREG, CALCRL, CAPN1, CAVIN3, CD47, CFTR, CIP2A, DKK1, DPYSL4, DRD3, DSE, EBF1, ELF3, ETS2, FGF18, FOXD1, FOXF2, GCNT3, GZMA, HS3ST1, IL18, ITGA7, KIF26A, KITLG, MAB21L2, MAGI2, MMP11, MMP7, MTSS1, NOX4, PDCD1LG2, PLXND1, POSTN, PPARGC1B, PRAME, RHOBTB3, RPS6KA3, S100A9, SLC17A9, SPINT1, TAGLN2, TGFBI, THBS1, TNF, VCAN
Column: FSB2-39-e70578-s004.docx-0-Genes_in_dataset

Paper: PMC12038780
